Paper: PMC11328351
Source: Rummagene, which extracts columns of genes from supplementary tables. Genes are given as human symbols even where the study used another organism, and not in the table's order.

Column: BPA-34-e13234-s003.xlsx-Table_S1-Supplementary_Table_S1_List_of_genes_included_in_the_BTSCAN_version_1_panel
Genes (29): ABL1 APC BCAM BRCA1 CCND1 CDK4 CIC DDR2 ERBB4 FGFR2 FUBP1 GSK3B HNF1A KDM4D KIT LRP1B MET MYB NF1 NTRK1 PIK3C2A PIK3R2 PRKAR1A QKI SAMD5 SIGLEC11 SPTA1 TCF12 TSC1

Column: BPA-34-e13234-s003.xlsx-Table_S1-Unnamed_1
Genes (28): ABL2 ARID1A BCL2 BRCA2 CCND2 CDK6 CSF1R DDX3X ERCC2 GFI1 H3-3A HPCAL4 KDM5A KLF4 LZTR1 MLH1 MYBL1 NF2 NTRK2 PIK3C2B PMS1 PRKCA RAF1 SDHA SLC30A2 STAT1 TEK TSC2

Column: BPA-34-e13234-s003.xlsx-Table_S1-Unnamed_2
Genes (29): ACVR1 ARID1B BCOR BSND CCND3 CDKN1B CSK DICER1 ERVV-2 FGFR4 GFI1B H3-3B ID2 KDM5B KLHL21 MALT1 MRTO4 MYC NFKBIA NTRK3 PIK3C2G PMS2 PRKCD RB1 SDHAF2 SMARCA4 STAT3 TENM3 VHL

Column: BPA-34-e13234-s003.xlsx-Table_S1-Unnamed_3
Genes (28): ADGRL2 ARID2 BICRA C19orf33 CCNE2 CDKN2A CTDNEP1 EED EWSR1 FGR GLI2 H3C2 IDH1 KDM5C KMT2B MAP2K1 MSH2 MYCL NOTCH1 OTX2 PIK3CA POLD1 PTCH1 RELA SDHB SMARCB1 STAT5A WWTR1

Column: BPA-34-e13234-s003.xlsx-Table_S1-Unnamed_4
Genes (29): AKT1 ATM BIRC5 CABP5 CD44 CDKN2B CTNNB1 EGFR EZH2 FIZ1 GNA11 H3C3 IDH2 KDM6A KMT2C MAX MSH3 MYCN NOTCH2 PARP2 PIK3CB POLE PTCH2 RET SDHC SMARCE1 STAT6 TMEM127 YAP1

Column: BPA-34-e13234-s003.xlsx-Table_S1-Unnamed_5
Genes (29): AKT2 ATRX BLNK CADM1 CD79B CDKN2C CTU1 EPHA3 EZR FLT1 GNAQ HDAC2 INPP5D KDM6B KMT2D MDM2 MSH5 MYD88 NOTCH3 PDGFA PIK3CD POT1 PTEN ROS1 SDHD SMO SUFU TOP2A ZMYM3

Column: BPA-34-e13234-s003.xlsx-Table_S1-Unnamed_6
Genes (29): AKT3 B9D2 BMX CARD11 CDH1 CHEK1 CXCR4 ERBB2 FAM167B FLT3 GPBP1L1 HDAC9 ITGB4 KDR KRAS MDM4 MSH6 MZF1 NOTCH4 PDGFRA PIK3CG PPM1D PTPN11 RPS6KB1 SETD2 SNCAIP SUZ12 TP53 ZNF599

Column: BPA-34-e13234-s003.xlsx-Table_S1-Unnamed_7
Genes (28): ALK BAX BRAF CBL CDH8 CHEK2 DDR1 ERBB3 FGFR1 FLT4 GPR88 HGF JAK1 KEL LRIG2 MTOR NDRG2 NRAS PDGFRB PIK3R1 PRDM2 PTPRD SAMD11 SHH SOX2 TBXT TRAF7 ZNF865
